Paper: PMC7278194
Source: Rummagene, which extracts columns of genes from supplementary tables. Genes are given as human symbols even where the study used another organism, and not in the table's order.

Column: 13048_2020_Article_667.nxml--Gene; 13048_2020_Article_667.nxml--Genes
Caption: Sixty-three genes (IRF1, CXCL9, LTB, CCL5, IL-8, GZMA, PSMB9, CD38, VCAM1, TRAF3, CTSL, PIK3CG, IL**4**)  Top 11 genes with significant expression by NanoString analysis (the value of the CS group compared to the CR group)IRF1CXCL9LTBCCL5IL-8GZMAPSMB9CD38VCAM1CD24CD164
Genes (10): CXCL9, IRF1, VCAM1, CD164, CD38, CD24, LTB, GZMA, PSMB9, CCL5
